Gene lists read by software from the paper's tables and supplementary files (Rummagene). Names were converted to human gene symbols, whatever the organism studied; row order is not kept.

Genes (12): UNG CBX5 RBMX KLHL23 ARPC3 SEPTIN11 XBP1 CBS PABPC4 UBE3C SLC38A1 DACH1
Column: NIHMS1703553-supplement-Source_data_Extended_Figure_5.xlsx-Sheet1-Unnamed_2

Genes (16): SNX16 TULP3 CD101 ARPC3 TREM2 FAM234B PBXIP1 TENT5A SLC48A1 DOLK CLEC12A COX7C MGAT4B UBE3C HMOX1 PTGFRN
Column: NIHMS1703553-supplement-Supplementary_Tables.xlsx-Table-6-Supplementary_Table_6_List_of_differentially_expresssed_genes_in_RBMX_L1_depleted_MOLM13_cells_with_log2_fold_change_1_5_FDR_0_02
Caption: to normal CB-CD34+ HSPCs, normal peripheral blood (PB), BM, and aged-BM (Fig. 3e and **Supplementary Table 1**)

Genes (56): SLC7A2 PABPC4 NCS1 VAT1L IL2RB RBM44 CXCR3 MUC4 UBL4B ITPRIPL1 SKIDA1 CHML ELAVL4 STON1 ATP8B2 CBX5 UNG HOXA13 SEPTIN11 CHRNA6 IL32 LY75 SLC38A1 PTP4A3 TERT CUX2 SLC39A10 FLNC KLHL23 TLCD3A CDT1 TEX15 RBMX NPDC1 GJA3 CKAP4 GNG4 XBP1 FJX1 PRKAR1B SAPCD2 LILRA1 TCF24 CTSG CBS UGDH PHKA1 LTB SLAMF1 TMEM263 BMI1 GALNT12 BCL2 DACH1 NLRC3 UGT3A1
Column: NIHMS1703553-supplement-Supplementary_Tables.xlsx-Table-6-Unnamed_1
Caption: to normal CB-CD34+ HSPCs, normal peripheral blood (PB), BM, and aged-BM (Fig. 3e and **Supplementary Table 1**)

Genes (22): CTSH ERI2 FAM193B GIT2 DRC12 PGAP2 RUFY3 ZNF177 ARRB2 PAQR6 ZNF433 APOL3 PABIR2 LRRC75B PPP1R3E SSUH2 FAM135A QKI ZNF559 SDHA TMEM91 SORBS3
Column: NIHMS1703553-supplement-Supplementary_Tables.xlsx-Table-7-Unnamed_2
Caption: to normal CB-CD34+ HSPCs, normal peripheral blood (PB), BM, and aged-BM (Fig. 3e and **Supplementary Table 1**)

Genes (22): TUBGCP4 ZNF652 NPEPPS RAP1GAP ROBO3 ALMS1 ZNG1F PTPRU ZC3H11A NCOR2 RAB17 ARL16 SMPD1 SUV39H2 SOCS7 FAM227A RPS6KB2 BPTF RAD52 TAF1D SLC25A35 DGLUCY
Column: NIHMS1703553-supplement-Supplementary_Tables.xlsx-Table-8-Unnamed_2
Caption: to normal CB-CD34+ HSPCs, normal peripheral blood (PB), BM, and aged-BM (Fig. 3e and **Supplementary Table 1**)

Genes (38): ZC3H11A CDR2 MDM4 WDSUB1 MROH8 POLR2J3 COMMD3-BMI1 DZIP3 LRRFIP2 FAM135A HMGN2 RPRD2 PAPLN CARD9 CACNB3 LCOR ATXN7L1 SETMAR SAXO4 FBXL13 RELCH ING4 XPO6 RTN4 SMIM7 TMEM116 FAM151B CD44 HORMAD1 LARP4 ZNF438 CORO6 MEF2B TCF7L2 RCOR3 HACL1 TBXAS1 SLC25A35
Column: NIHMS1703553-supplement-Supplementary_Tables.xlsx-Table-9-Unnamed_2
Caption: to normal CB-CD34+ HSPCs, normal peripheral blood (PB), BM, and aged-BM (Fig. 3e and **Supplementary Table 1**)

Genes (40): FYCO1 DGAT1 AQP3 TINAGL1 KCNAB3 RIN3 ZMYM2 SLC2A11 GALT CD36 RHOT2 TRABD TMEM150A N4BP2L2 ZNF438 RAD23A ZBTB21 SETMAR RAP1GAP BCL3 QKI CDK10 IMP4 SLC27A1 ROBO3 RBMX SAMD9L PMFBP1 ERICH1 DDX41 FAM135A AP1G2 TMEM175 TMC8 SCNN1D PITPNM1 BTBD3 MAGIX SARM1 HMGN2
Column: NIHMS1703553-supplement-Supplementary_Tables.xlsx-Table-10-Unnamed_2
Caption: to normal CB-CD34+ HSPCs, normal peripheral blood (PB), BM, and aged-BM (Fig. 3e and **Supplementary Table 1**)

Genes (238): LCOR TCF4 SEMA6C PNPLA2 AMMECR1L ACTR3B ZNF138 NSL1 ZMYM1 BICDL1 PIF1 DTX2 FLOT1 SPPL2B TRIOBP COQ5 LDLRAD4 NPEPL1 SLC38A6 SIGLEC1 NIBAN3 ABCA7 CARD8 SPIN1 SPATS2 ADAMTS13 MEIS1 SCD5 BAZ2B EFTUD2 VPS72 ING4 KRABD5 DNAJC16 CDKL1 PABIR2 RABL3 RABL2B SETMAR NUMA1 GABARAPL1 B4GALNT3 DDIAS BEST1 ERBIN DZIP3 ACE AGBL5 NT5C2 DYNLL1 MMP19 STAT2 LRR1 PHLDB1 ATG4D DAG1 CIRBP TMEM116 LRIF1 ATF7IP2 ATL1 POLR2J3 RUVBL1 ATP2A1 C2orf76 RBM23 REPS1 C5orf22 SUV39H2 CCDC134 LCA5 XPO6 SMARCE1 RBKS TRAPPC13 ZKSCAN8 CROCC TANC1 XRRA1 DRC12 UTY TYK2 TMEM8B TMEM91 FAM120C ZNF10 CRIM1 GPR141 CASP4 ANKRD11 PHKG2 ARAP1 DYRK3 BRD9 PTPDC1 EMC2 CLEC7A ABCD4 CACNA1E SMTN FASTKD3 KLHL23 ZCCHC10 PPP1R3E HDAC10 ELMOD3 SRR COL7A1 FAM193B CARHSP1 ZSCAN25 LRRC37A3 LSMEM1 ANKRD10 CORO6 RNF34 FYB1 RPUSD3 MDH1B FAR2 FAM78A RAD51C KCNG1 ARHGEF40 RELCH TG TOX2 CCDC18 USP42 NCAM1 TUT4 PHYKPL RCOR3 KLHL2 NFE2L2 PPFIBP1 RTN4 SLC25A16 ZNF793 TMEM126A CD44 NDUFAF6 PPARA ZC3HC1 ENOSF1 ANK3 SINHCAF WIZ AKR1E2 LETM2 ZNF713 TMBIM6 MPRIP CACYBP ADD3 SLC29A1 BCAR1 INF2 VPS8 PHC1 AFMID TUBG2 SLC9C2 FGGY PATZ1 SLC30A6 ZNF44 MACROH2A1 RIF1 NCOR1 CCDC88C AQP1 TNFRSF1A DNAH14 NPAS1 POLL MBD1 RGS3 CACNB3 KNTC1 ZNF875 PSMD12 NAT1 FAM86B2 MTUS1 NCALD CNOT8 CACNB1 SLC20A2 PSMB3 ARHGEF1 ALG11 TCF7L2 ZNF615 CSRP3 TP53I11 PCNX1 GET1 ERCC8 NLRP1 FMO5 NUDCD3 TCEA3 SULT1A1 LRRC27 ZNF519 EEF1D GGT1 ATXN2 PRRC2B ASXL1 ZNF506 BBC3 ZNF786 RAB8B NEK6 DTWD1 SMIM7 EFCAB13 FAHD1 LARP4 ZNF655 NPIPB4 OPRL1 ARL17A ZMYM4 EVI5 AFDN MNMIP1 PHKB ZFYVE19 GANC PIGO TRIM9 NEDD9 RPRD2 NIN PROSER2
Column: NIHMS1703553-supplement-Supplementary_Tables.xlsx-Table-11-Unnamed_2
Caption: to normal CB-CD34+ HSPCs, normal peripheral blood (PB), BM, and aged-BM (Fig. 3e and **Supplementary Table 1**)

Genes (10): SLC38A1 KLHL23 ARPC3 CBS XBP1 DACH1 UNG PABPC4 UBE3C SEPTIN11
Column: NIHMS1703553-supplement-Supplementary_Tables.xlsx-Table-15-Supplementary_Table_15_List_of_genes_and_their_known_functions_from_overlap_of_RBMX_PAR-CLIP_and_RNA-seq_data
Caption: to normal CB-CD34+ HSPCs, normal peripheral blood (PB), BM, and aged-BM (Fig. 3e and **Supplementary Table 1**)

Genes (9): CBS HOXA9 GAPDH RBMX DACH1 CBX5 PABPC4 MYC SEPTIN11
Column: NIHMS1703553-supplement-Supplementary_Tables.xlsx-Table-19-Immunoblot_Antibody
Caption: to normal CB-CD34+ HSPCs, normal peripheral blood (PB), BM, and aged-BM (Fig. 3e and **Supplementary Table 1**)

Paper: PMC8388313
